Paper: PMC4342011
Gene lists read by software from the paper's tables and supplementary files (Rummagene). Names were converted to human gene symbols, whatever the organism studied; row order is not kept.

Column: pone.0117352.s001.pdf-1-Antigen
Caption: fluids. Description of LM specimens and methodologies performed are presented in Table S1 in **S1 File**  File includes Tables I-III.Table I: Summary of LM tissues and cells analyzed. Table II: Antibodies. Table III: Quantitative RT-PCR Primers.(PDF)  Click here for additional data file
Genes (10): CD34, CDH5, CSPG4, FLT4, LYVE1, MCAM, PDPN, PECAM1, PROM1, THY1
